Paper: PMC7659024
Source: Rummagene, which extracts columns of genes from supplementary tables. Genes are given as human symbols even where the study used another organism, and not in the table's order.

Column: Supplemental_Table_1.xlsx-Conserved_DEGs-Unnamed_2; Supplemental_Table_1.xlsx-Conserved_DEGs-Unnamed_4
Caption: Supplemental_Table_1 – Supplemental material for Pan-transcriptome-based candidate therapeutic discovery for idiopathic pulmonary fibrosis  Click here for additional data file
Genes (196): TRAF5 PSD3 FUT8 COXFA4L3 BHLHE22 KCNN4 CPXM1 TRPS1 KCNN3 PIM2 PRSS2 P2RY6 PDE7B CCL13 MFAP2 FAT1 CDCA7 TNFRSF19 SLC52A1 GOLM1 ITM2C FHL2 COLEC11 CFB MXRA5 STYK1 COL14A1 CXCL12 CLU MMP7 COMP SLN TUBB2B KCND3 TOP2A HS6ST2 SSPN AQP5 KRT5 RAB7B ST6GALNAC1 PLA2G7 ANTXR1 SALL4 TRIM2 PCDH7 ALDH3A1 AMPD1 PTGER1 DEPDC7 F2RL2 ENC1 COL18A1 ALDH18A1 WNT10A DPYS SDK2 FREM1 DDIT4L FMO1 SLAMF7 SYT8 CDH2 COL5A2 POU2AF1 POSTN COL24A1 VSIG1 VWA1 FBLN2 COL16A1 CXCL14 MEOX1 VTCN1 LAMP5 COL7A1 THBS4 RNF150 TNFRSF21 SFRP2 SULF2 PLPPR4 ADRA2A LRRN1 EPHA3 SLC28A3 MOXD1 DCLK1 HMCN1 ROBO1 SYTL2 IGF1 SPATA18 IGFL2 COL3A1 CCL19 CLEC11A ITGB8 COL10A1 EFNB3 MDK LTBP1 SCAMP5 GPX8 KRT17 SLC35F2 CRABP2 DIRAS3 PROM2 CLDN1 NRXN2 GREM1 TTC39C ASPN CTHRC1 FNDC1 SPP1 LRRC17 UGT1A6 KIF11 COL1A1 CRYM SULF1 CD24 VWCE HMMR COL15A1 GLT8D2 HELLS BCL11A STEAP3 GJB2 MMP10 KCNMA1 OSBPL3 SERPINF1 CFH DIO2 CTSK BMP7 CCDC80 HLA-DOB MMP11 TYMS CENPF ALDH1A3 CXCL13 COL17A1 ZNF385D IGDCC4 EYA2 IGFBP2 DOK5 ZMAT3 NLGN4Y PNMA8A IL13RA2 CCL18 NHS CTSE CFI CNTN3 PDE1A CPXM2 BMP4 IGFBP4 LRRC4C CD1A SLC4A11 TSHZ2 COL1A2 FAP SCG5 SCARA3 STARD5 SNCAIP CROT ABCC3 KCTD1 IRAG1 TRIM36 TGFB3 KLHL13 SLC2A5 FLNC PLN BDKRB2 CDH3 HSPA4L BNC2 THY1 SORCS2 BACE2 CLIC6 TDO2 TUBB3

Column: Supplemental_Table_1.xlsx-Conserved_DEGs-Unnamed_10; Supplemental_Table_1.xlsx-Conserved_DEGs-Unnamed_12
Caption: Supplemental_Table_1 – Supplemental material for Pan-transcriptome-based candidate therapeutic discovery for idiopathic pulmonary fibrosis  Click here for additional data file
Genes (84): CA4 GPX3 NECAB1 LRRC32 ECHDC3 VGLL3 LAMA3 IL18RAP DOCK9 TENT5B GPIHBP1 AGER TSPAN13 VIPR1 PLLP GPM6B SYT15 DEFA4 RXFP1 OTULINL FAM107A TIMP3 SOX7 DAPK2 WNT3A FAM167A SH3BP5 CCK HHIP PTPRB RAB11FIP1 SLCO4A1 FZD5 KCNMB4 FUT1 PAPSS2 PCSK9 DEFA3 SPRING1 EPB41L5 PRX PLA2G1B ROR1 ITLN2 EDNRB TNNC1 MYRF SLC39A8 CBS PNMT BTNL9 CDH13 GPM6A CAV2 HYAL1 SLCO4C1 DENND3 EPAS1 GALNT18 FZD8 STX11 FMO5 PPARGC1B P3H2 SLC1A1 STARD13 IL33R MMP25 CRTAC1 HSD17B6 TMEM100 CLEC1B SEC14L4 ID1 GPR4 CHRM3 ADRB2 GGTLC1 FPR2 NEDD9 IRS2 DLC1 MATN3 VNN2

Column: Supplemental_Table_1.xlsx-Conserved_DEGs-Unnamed_22
Caption: Supplemental_Table_1 – Supplemental material for Pan-transcriptome-based candidate therapeutic discovery for idiopathic pulmonary fibrosis  Click here for additional data file
Genes (121): DOK5 CCDC80 SLAMF7 PLPPR4 SFRP2 KRT5 F2RL2 KLHL13 KCNMA1 EYA2 FUT8 SERPINF1 TGFB3 MMP10 P2RY6 CPXM1 GREM1 BCL11A MOXD1 COL16A1 MDK CTHRC1 FLNC PRSS2 COMP KCNN4 DCLK1 CFH PIM2 IRAG1 GJB2 CXCL14 CCL18 LTBP1 TUBB3 BHLHE22 UGT1A6 CRABP2 IL13RA2 BDKRB2 CFB KRT17 IGF1 CDH2 SLC2A5 PTGER1 CTSE MXRA5 COL1A1 EFNB3 POSTN ITM2C IGFBP4 BMP4 TDO2 COL3A1 IGFBP2 COLEC11 CXCL13 FNDC1 SLC52A1 VSIG1 PLN SLC28A3 CLU RAB7B COL17A1 ASPN SYT8 COL15A1 GOLM1 SCG5 CXCL12 COL1A2 NHS CTSK AQP5 MMP11 TSHZ2 MMP7 POU2AF1 HS6ST2 PCDH7 MEOX1 FAP SPP1 ITGB8 IGDCC4 SULF1 LRRN1 COXFA4L3 COL18A1 HMCN1 CD1A SLC4A11 DPYS DIO2 TNFRSF19 PDE7B ALDH1A3 WNT10A AMPD1 CCL19 THBS4 CPXM2 PROM2 CD24 THY1 COL7A1 COL14A1 CLDN1 COL5A2 CLEC11A ZNF385D BMP7 FHL2 CDH3 CNTN3 TYMS EPHA3 SULF2

Column: Supplemental_Table_1.xlsx-Conserved_DEGs-Unnamed_23
Caption: Supplemental_Table_1 – Supplemental material for Pan-transcriptome-based candidate therapeutic discovery for idiopathic pulmonary fibrosis  Click here for additional data file
Genes (58): EPB41L5 ADRB2 FZD5 TSPAN13 KCNMB4 PLLP DEFA3 SH3BP5 IL33R WNT3A PCSK9 GPX3 SPRING1 DAPK2 FAM167A EDNRB GPM6B HHIP AGER DEFA4 CAV2 HYAL1 MYRF HSD17B6 PTPRB RXFP1 CBS TMEM100 STX11 NEDD9 CHRM3 P3H2 IRS2 FUT1 SLC39A8 CRTAC1 PLA2G1B EPAS1 ID1 TNNC1 VIPR1 NECAB1 PRX MATN3 TENT5B GGTLC1 SLCO4C1 TIMP3 CCK FPR2 OTULINL GPIHBP1 FMO5 FZD8 GPM6A ITLN2 LAMA3 CA4

Column: Supplemental_Table_1.xlsx-Conserved_DEGs-Unnamed_24
Caption: Supplemental_Table_1 – Supplemental material for Pan-transcriptome-based candidate therapeutic discovery for idiopathic pulmonary fibrosis  Click here for additional data file
Genes (75): SYTL2 TRAF5 VWA1 BACE2 SPATA18 SCAMP5 VWCE KIF11 CROT KCNN3 HLA-DOB STARD5 FMO1 SORCS2 HELLS COL24A1 SNCAIP TRIM2 TNFRSF21 CENPF ALDH3A1 DIRAS3 TOP2A PNMA8A VTCN1 SLC35F2 TUBB2B GLT8D2 KCTD1 ANTXR1 NRXN2 HMMR RNF150 SCARA3 TTC39C LAMP5 PLA2G7 ADRA2A TRPS1 BNC2 TRIM36 FREM1 STYK1 HSPA4L SDK2 ZMAT3 DEPDC7 GPX8 ENC1 OSBPL3 PSD3 IGFL2 DDIT4L KCND3 LRRC17 FAT1 STEAP3 LRRC4C FBLN2 ROBO1 CDCA7 CFI CRYM ALDH18A1 MFAP2 SSPN CLIC6 COL10A1 SLN ST6GALNAC1 PDE1A SALL4 ABCC3 NLGN4Y CCL13

Column: Supplemental_Table_1.xlsx-Conserved_DEGs-Unnamed_25
Caption: Supplemental_Table_1 – Supplemental material for Pan-transcriptome-based candidate therapeutic discovery for idiopathic pulmonary fibrosis  Click here for additional data file
Genes (26): FAM107A RAB11FIP1 CLEC1B IL18RAP SEC14L4 GPR4 PPARGC1B GALNT18 VNN2 BTNL9 CDH13 SOX7 VGLL3 SLCO4A1 SLC1A1 PAPSS2 DENND3 STARD13 ROR1 ECHDC3 SYT15 PNMT DOCK9 DLC1 MMP25 LRRC32

Column: Supplemental_Table_2.xlsx-Sheet1-GSE101286_Up
Caption: Supplemental_Table_2 – Supplemental material for Pan-transcriptome-based candidate therapeutic discovery for idiopathic pulmonary fibrosis  Click here for additional data file
Genes (150): DDX1 NUCB2 THY1 SERPINF1 ISOC2 SMC4 PLN SHBG MTR ZNF124 MBD5 PSD MEOX1 HOXD9 BRCC3 MET PBX1 ZNF195 RARS1 EIF3E PAK1IP1 CDH2 CCDC71 MAN1A2 PHIP GCC2 AP2B1 TRPM6 UTY SNX13 VAPA SMC3 ZNF480 CYP39A1 ODR4 HABP2 CST2 SCG5 STAP2 STK16 ALDH1A3 DARS1 PTGES DNAJC3 ZC3HAV1 TTC3 ZBTB10 BCAM CEP57 CTR9 FBXO11 PDE9A HELLS HSBP1 PTK7 WNK1 SCN2A WRN TOPORS CSGALNACT1 DNM1L RORB MAP9 BTC CCDC91 COMP ZSCAN16 PKD1 HBS1L ZNF287 IPO7 NIPBL ARL4A ETAA1 PPP1R12B FUT8 USP1 LARP7 ERGIC2 PUS3 KPNA5 STK32B ZZZ3 SORBS1 RYR2 TBCC TMED3 INTS12 PRRX1 HLTF POLR3F DIP2C TGFBR1 ZNF385D NMNAT2 COL17A1 PDE8A CENPQ PGF DIO2 PDE1A ADRA2C FRK HAT1 QPCT SYTL2 HSPA4L ZNF197 KCNMA1 KERA RLF IL1RAPL1 IQGAP2 SS18 KHSRP ENC1 FGF7 ITGB3BP RND3 AHCTF1 DNAJC7 EIF5A2 GREM1 TAF1 ZNF23 SLC43A3 POSTN BCL2 AGL GCDH IBTK MTUS1 RRM1 SLC30A5 TSHZ2 MMP14 MATR3 ZNF518A SNAP25 RGS17 COPS2 GNB5 RPAP3 CTSE CEP350 DCBLD2 ZNF613 RAC3 PCM1 SERPINA5

Column: Supplemental_Table_2.xlsx-Sheet1-GSE101286_Dn
Caption: Supplemental_Table_2 – Supplemental material for Pan-transcriptome-based candidate therapeutic discovery for idiopathic pulmonary fibrosis  Click here for additional data file
Genes (149): CYP1A1 MBD2 LRRC32 NAIP RETREG1 H1-4 PTPN21 RTN1 TJP2 DST RNFT1 LAMA3 BCOR PPARG LPO RAPGEF1 FZD8 PPM1B AKAP13 GPLD1 OGT M6PR KIR2DL3 PDGFB PCDHA3 GRIA4 UBE2E3 RNF38 EIF4G2 NINJ2 SPRING1 RXRG H2AC6 KCNIP1 PRR4 TRAT1 VEGFC VNN2 STOM MAML1 TRIM23 TGFBR2 GM2A F2RL3 SEMA3G GP9 STAT1 SIGLEC7 ABCG1 NEDD9 CRYAA MED27 AKAP11 PCDH8 GBA3 PLLP FRAS1 APBB2 H2AC8 DUSP6 PRB4 CTNND1 TSPAN13 RNF8 ITPRID2 ADAR CRLF3 PLAGL1 XRCC2 UBE2L6 SLCO4A1 MUC7 LILRA3 HYAL1 HLA-DRB1 SPG21 RGS9 GPM6A WARS1 ATP13A3 DOCK9 HSPA6 KCNS3 MEST GABARAPL1 PRMT2IP AHNAK CTSC PIWIL2 LRCH1 ARMCX6 TSC22D1 KLF3 PRB3 BPNT1 DYRK1A RNASE3 HEATR3 ANKFY1 SERPINB7 DEFA4 SH3BP5 NR2C1 SNAP23 SEC14L4 FNTA ALB PPIA ACLY OTUD4 NRG1 PLEKHB2 DENND3 CAV2 JAK1 LPIN2 DAPK2 WDR47 CLEC1B NPY FPR2 WWP2 B3GNT2 ELF4 H2BC3 RTN3 MIER2 CASP7 HNRNPU NCOR1 KIR3DL1 NUP43 PATJ FZD5 SERTAD3 SDCBP SMAD7 ZNF264 ASB4 SLCO1A2 TBC1D5 S100PBP HPS4 SLC6A9 TCF20 ADAM9 MICA EFEMP1 NEDD4L

Column: Supplemental_Table_2.xlsx-Sheet1-GSE10667_Up
Caption: Supplemental_Table_2 – Supplemental material for Pan-transcriptome-based candidate therapeutic discovery for idiopathic pulmonary fibrosis  Click here for additional data file
Genes (150): BASP1 TRIM32 HELLS SPC25 TDP1 SCARB2 RPL12 ZNF688 HR NR2F2 MYCN RPS6KA6 NUP43 RAB31 FXN PDK1 MXRA7 PGF ITGA9 GCAT CCL23 CD70 HABP2 UNC119B LYPD1 CHEK2 B3GAT1 TRPM2 RPL39L CD99 FAM169A VTCN1 PCNA ITM2C CDH22 INF2 KCNJ16 TUBA8 CSTF2 MAFB CAMSAP1 NALF2 YIPF5 DST CDH2 NNAT PPARA KCNN3 EIPR1 FUT3 KRT1 PERP ASPN PCSK2 TMEM184C SLC25A10 CCR2 SOX2 NELL1 MACROH2A1 PAX9 LMNB2 PSTPIP2 LMO4 CCNB1 ZFHX2 TF YIPF3 ERLIN1 PAK1 ASB13 SEPTIN8 TPX2 CTSE CLDN14 PLVAP EFNB3 LYRM4 REXO2 PHLDA3 ADRA2A SIX1 CDK2AP1 XPNPEP2 HHLA2 ITIH1 TGFBI BBS4 TIMP1 SPOCK1 RBM38 COL14A1 NFATC4 CXCL6 CENPM DPEP1 CEACAM6 SRD5A3 SPCS1 AP2B1 MYO16 DARS2 WNT10B CST1 GRPEL1 DHX32 SAA4 RNF39 MLYCD MEOX1 CEP97 ITGA7 PNMA1 DNAJA4 CCNB2 TARBP2 RIBC2 BCORL1 PRDX2 SLC67A2 GAP43 MAP1A SERPINB4 TCFL5 TNS4 AKR1B10 SDC2 TOP6BL ENTPD1 C1S SLCO2B1 AK2 PCCB MSRB2 QPCT CCNO PTGER1 ZNF750 LXN MTHFD1 SATB2 STMN3 ME2 SFRP1 PTCD2 GPX7 STYXL1 GDI2 GREM1 BIRC5

Column: Supplemental_Table_2.xlsx-Sheet1-GSE10667_Dn
Caption: Supplemental_Table_2 – Supplemental material for Pan-transcriptome-based candidate therapeutic discovery for idiopathic pulmonary fibrosis  Click here for additional data file
Genes (84): EDNRB OLFML2A SEMA3E DHRS2 EPB41L5 CA4 RGS9 CTNND2 AGER GRIA1 NCR1 DLC1 DPP6 HSD17B6 CD160 STXBP6 CAV1 BEX1 SLC39A8 KHDRBS2 ADRB2 VEGFD STC1 LMTK1 EIF4E CAMP SOSTDC1 EDN1 EMP2 DENND3 PLA2G1B NOTCH4 DAO BTNL3 CCK FAM107A CNTN6 SLC6A4 SH3GL3 CYP3A5 KIR2DS4 S100A3 BDNF CLIC5 C8B ARC TMSB15A SLCO1A2 VIPR1 F11 ST6GALNAC5 SLC14A1 CRTAC1 CADM1 CDH13 DAPK2 NMUR1 COLEC10 FUT1 SPOCK2 PRX LRRC36 TMEM100 CYP3A7 TNNC1 GGTLC1 AUTS2 ADRB1 CHRM3 RS1 HMGCS2 TNNT1 TSPAN13 GRM8 VEGFA NXF3 CLIC3 NDRG4 LRRTM4 GPM6A SGCG EFR3B SH3GL2 ANXA3

Column: Supplemental_Table_2.xlsx-Sheet1-GSE24206_Up
Caption: Supplemental_Table_2 – Supplemental material for Pan-transcriptome-based candidate therapeutic discovery for idiopathic pulmonary fibrosis  Click here for additional data file
Genes (149): EFNB3 TGFBI ANKMY2 GPC5 LARP7 EFEMP2 SOBP MNS1 ALDH5A1 NBL1 TSHZ2 IGFBP4 MICAL3 CLASP2 MAP1A YWHAB TBC1D31 DPYSL3 HPS4 STYXL1 UNC5B FGF1 PLXNA1 ZNF551 LXN SOX4 YIPF5 PIEZO2 PGM5 MICALL2 XPO1 RPRD2 PAK1 MOB3B MAP2K2 BRINP3 STMN3 DMD KIF26B CCNB2 SFXN3 SH3BP4 BRD3 MEOX1 TPX2 ZNF84 CBR4 NYNRIN TRMT13 DBR1 LPXN PLA2G4A DCLRE1C CAMSAP1 PTPRO TSPAN6 FRK PHLDA3 BTN3A3 GZMK LYRM9 TOP6BL HLA-DOB PTOV1 SH3BGRL3 LGR4 PTCD2 ISYNA1 PKIA SFRP4 CCNB1 APOE SDK2 DTX3 ASPN RRM2 ADA2 LGALS3BP POLR2L HLA-DPB1 PTGER1 COMP TNFRSF21 UBAC1 TMED3 ZNF91 COG7 ITGA2 DPT ITGA9 TP53BP1 EFCAB11 FGF14 DEAF1 IKZF2 KDELR3 HLA-DMA LPCAT4 GATAD1 ADRA2A RCAN3 LMO4 PERP SCARB2 SLAMF7 COTL1 ENTREP1 PMEPA1 KRT8 ZNF423 JAG2 AGPS ITM2C GPX7 HECTD3 MITF COL14A1 GNB5 CDON EFHC1 SLC22A5 BHLHE41 CCDC170 OAS3 FPR3 TRIM32 NDNF MSRB2 GLB1L TM2D1 CDH6 FCER1A DZANK1 DIXDC1 HTR2B CDC14B HELLS CYB561 SEPTIN8 FTO COL1A2 CTSE NOTCH3 TLE2 KCNN3 IFT25 ZBTB33 BCHE FSCN1

Column: Supplemental_Table_2.xlsx-Sheet1-GSE24206_Dn
Caption: Supplemental_Table_2 – Supplemental material for Pan-transcriptome-based candidate therapeutic discovery for idiopathic pulmonary fibrosis  Click here for additional data file
Genes (148): CHI3L2 FAM107A GNAQ ALOX15B REPS2 FPR1 CELF2 DENND3 LMCD1 MMP25 SMCHD1 AGO2 AGFG1 CXCL2 MYL12A STON1 SERPINA3 PRMT2IP TMEM97 YAP1 MORF4L2 GADD45B SLC7A8 SPOCK1 CEACAM1 AFF2 SEC14L1 BCAT2 ADAM8 MEFV S100A9 YAF2 MTHFD2 CXCR1 WDFY3 PPP1R10 SFXN3 ERAP1 ASXL1 NFKBIB SEC14L4 CBFA2T3 FMO5 ZFAND5 ID1 AHNAK GADD45G TLR6 MSMO1 FFAR2 VAPA BHLHE40 BDNF PLSCR1 GPR183 CYTIP DDX21 TLR4 GPX3 SLCO1A2 CSF3 HIF3A HIPK3 SPTBN1 RBBP6 INO80D CCR2 BTNL8 SORBS1 LDLR CDKN2D NUP98 CXCR4 MYNN PTPN12 NR5A2 DNAJB4 MT1M VGLL3 SSBP1 BMX SRPX2 VNN2 DESI2 CRTAC1 FKBP5 WIPF1 ETS2 OSGIN2 FZD5 PTX3 DDX3X AREG KLF2 HLX BRINP1 NAMPT NEDD9 GABARAPL1 PELI2 EIF1 SAP30 PHF20L1 CHCHD7 ZFYVE16 IL33R IL6ST JAK1 SPRING1 SLCO4C1 CTH SULT1B1 CHD1 SERPINE1 TFPI MTHFD2L TJP1 DOK3 SCN1A ERN1 SLC26A2 HES1 RAB27A IL10 SELENOP EIF5 ZFC3H1 ECHDC3 EDNRB NAIP SRPX STRAP MMP8 G3BP1 NEBL MCCC1 ETV3 CD44 RAB2A CNOT8 CHPT1 GFPT2 GPM6B ETNK1 PLLP CD177 TAF9B DOCK9

Column: Supplemental_Table_2.xlsx-Sheet1-GSE47460_Up
Caption: Supplemental_Table_2 – Supplemental material for Pan-transcriptome-based candidate therapeutic discovery for idiopathic pulmonary fibrosis  Click here for additional data file
Genes (147): F2RL2 PAIP2B CALB2 CCL22 PBK NELL1 CST1 TOX3 ITGA7 KCNN3 SPA17 PLK4 MUC16 PIM2 DPEP1 LTF STAR ITIH1 LYPD1 NELL2 SIX1 MZB1 CDH2 IVL TIMP1 EFNB3 ABCC3 SLC4A3 DPYSL4 MEOX1 CLMN TPX2 FGF7 PAX9 PTGER1 KLHL4 RCAN2 PTGES CD28 MMP10 SLC1A4 PLVAP RAMP1 FAM169A KDM5D SULF1 SCARA3 PLN HABP2 TNC PLA2G7 AGMAT BFSP2 PLIN1 RIBC2 NALF2 COL18A1 FUT3 SKA1 BCHE EPHA3 GLT8D2 PSCA CENPM ADAMTS6 NUCB2 SOHLH2 NYX B3GNT3 STEAP1 PTPRT COL14A1 ESPN GYG2 PDIA4 SERPINA3 IGF1 TSNAXIP1 RGS17 GAD1 ZNF214 SOX2 ATP1A2 SPINK5 CXCL6 CALML4 SAA4 CD27 SCRG1 STYK1 CEP55 RAD54B KLK13 ITM2C QPCT MAP1A CASQ1 DNAI1 MAD2L1 EDN2 DNAJA4 CLDN14 CCNB2 CHST8 AIM2 OSBPL3 MELK TESMIN TSPAN1 PCSK2 COL17A1 CD180 TRIM17 FZD3 PDE11A LCN2 PPIL6 MS4A2 CNGA3 CTSE MAT1A GAP43 RPRM BNC1 TMEM231 SYT12 BMAL2 TTYH1 AK4 RARRES1 IQCH REEP2 RPL39L MYCN SERPINB4 ATP8B4 HELLS FBN2 NMU LTBP1 ASTN1 AMPD1 ASPN ALDH1A3 TF KRT17 DST

Column: Supplemental_Table_2.xlsx-Sheet1-GSE47460_Dn
Caption: Supplemental_Table_2 – Supplemental material for Pan-transcriptome-based candidate therapeutic discovery for idiopathic pulmonary fibrosis  Click here for additional data file
Genes (149): CTNND2 CXCL2 KIAA0408 S100A3 SCEL MME VEGFA SPRING1 GADD45B RXRG CHI3L2 PCDH12 SLCO2A1 COL4A3 FZD5 FRY NOS2 DENND3 CDO1 IL1A KCNIP1 MMP25 IL33R CAV2 FMO5 LGALSL EGR4 DAO JUNB F11 GGTLC2 PPFIBP1 RGS9 BHLHE40 AFF2 PGLYRP1 CDKN2B CYP3A5 MT1M CXCR1 SYN3 CAMP ANGPTL7 SLC19A3 SEMA6D LRRC36 ICAM1 ITIH2 GPX3 CDH19 ENTREP2 SERPINE1 KCNN2 GUCA2A SIRPB1 KIR2DS4 LMCD1 SCN1A VEGFC EDNRB HLX CHPT1 KCNE2 CD244 DOCK6 BTG2 ADRA1B LMTK1 LRRC19 NDRG4 CRTAC1 ARAP2 RSAD2 CACNA2D2 BDNF GPM6A MMP19 MAP1LC3C FZD8 VNN2 SMAD7 CSF3 SLC4A1 NOTCH4 PDGFB RRAS CD160 BTNL8 CETP DHRS2 DUSP2 FAM107A REPS2 ZBED2 ZDHHC14 SPRYD7 OASL ID1 SLCO4C1 VIPR1 GBA3 MAGEB1 AJAP1 OLFML2A KLF2 HBB MYH1 PTPRR KCNH6 AGER LONRF3 HBEGF TCF7L2 TEK CASKIN2 SLC27A6 ECHDC3 NEDD4L SEC14L4 AZGP1 VGLL3 WARS1 MYH2 ADARB2 DNASE2B NEDD9 PLLP FOXF1 NEBL BFSP1 CEACAM21 CXCL9 CD93 DBH PRLR HPCAL1 BTNL3 CTNNBIP1 CD101 SH3GL2 STXBP6 KLRF1 ITPKC CYP4B1 PLA1A NR0B2 PRPH GPM6B HIF3A

Column: Supplemental_Table_2.xlsx-Sheet1-GSE48149_Up
Caption: Supplemental_Table_2 – Supplemental material for Pan-transcriptome-based candidate therapeutic discovery for idiopathic pulmonary fibrosis  Click here for additional data file
Genes (142): GAMT AMPD1 ACTG2 PTGDS SCAMP5 CXCL14 EYA2 DUSP2 CAPN5 HAS2 ITM2C COL9A2 CST2 MMP7 COL1A2 CCL18 MT1F CCL22 CRIP1 HRC IL1RN ATF3 MYH11 CD207 CLDN1 SULF1 FAIM2 MXRA5 KRT5 HSPB3 PDE7B SLC2A5 CD4 BTC HDC MMP11 UGCG CTSK SSPN DUSP5 CDKN1A TRO CTLA4 SLN MDK COL7A1 COL16A1 SCN2B FILIP1L PLN CDH3 THBS4 GSTA1 C1orf54 IFI44L EFNB3 COMP NLGN4Y PCDH7 ZFP36 DLX5 MYOM1 IL13RA2 CFB PRSS12 SYTL2 ANTXR1 CXCL12 ALDH1A3 PLCH2 SDS FMO1 SDK2 GCNT3 RGS5 DES BAAT IGFBP2 CXCL13 NRXN2 RHBDL1 TYMS PDLIM3 RGS1 SNCAIP CNN1 ATP12A RASL11B SERPINB5 CCL19 THY1 OLFML2B CD72 ALDH3A1 MX2 COL1A1 STAB2 NRIP3 CRABP2 ENTPD1 SCG5 FBLN2 KCNMA1 DIO2 POU2AF1 PLA2G7 CDH2 FHL2 COL15A1 MMP19 HEPH MOXD1 PSD3 CD1A APOLD1 GLT8D2 COL3A1 VCAM1 TGFB3 ARHGAP15 COL10A1 TNFRSF21 TUBB2B NLRP3 TUBB3 PCSK1N SPP1 KRT17 CLEC11A CST5 PHLDA1 PIM2 LRRC17 TENT5C DPYS GEM DEPP1 TNFAIP3 VTCN1 WEE1 COL17A1 TF

Column: Supplemental_Table_2.xlsx-Sheet1-GSE48149_Dn
Caption: Supplemental_Table_2 – Supplemental material for Pan-transcriptome-based candidate therapeutic discovery for idiopathic pulmonary fibrosis  Click here for additional data file
Genes (150): GATA2 S100A8 CCNB1IP1 EDNRB MAOA IRS2 LAMP3 RAB17 RPS6KA2 ROR1 CA4 PRKCZ MGLL HPN FGL1 SMAD6 IL18RAP LRP2 WASF3 HSD17B4 ACADL CAV2 RHOBTB2 SPRING1 GSTA4 IL33R LILRA5 SPOCK2 CLIC3 SLC19A3 MMP28 PRKCE VNN2 TLR8 TMEM100 FAH SLCO4A1 MME FRAT2 CPB2 MVD VIPR1 YARS1 GPRC5A MATN3 DDIT3 FZD8 ARG1 HPCAL1 ECHDC3 ARID3A ADRA1B KCNMB4 NSDHL TMEM97 CSF3R DCXR FASN PDIA6 CDH13 SLC3A2 ABCA3 SLC1A1 TXNRD1 DHCR7 FOXA2 RNASE3 GGT1 RNASE2 BCAT2 EPAS1 EFNB2 DEFA4 HYAL1 GPM6B LSS AGER AQP4 NFE2 MCCC1 WWC3 CSF2 ST7 CLEC1B SORT1 GPR4 TFPI BRF2 CACNA2D2 MPST SLCO4C1 SEMA3F NDST1 PRSS16 CDC25B WWC1 PRDX6 RSL1D1 MID1IP1 SCNN1A PLA2G1B TEAD4 SLC27A3 SLC34A2 GIMAP6 SCD CRTAC1 LMO7 RAB32 DAPK2 CRK ST3GAL5 ARHGEF10 FZD5 TACC2 SQLE POLR1D FBLN5 PDPN HMGCR FPR1 ATP1A1 MLPH HSD11B1 LLGL2 TNNC1 SFTPB PGC PRX TIMP4 GP9 ADRB2 SERPINF2 ORM1 ALPL SERPINA3 HSD17B6 PCK2 CD163 SHMT1 PAPSS2 PTPRB MMP25 PGD PLA2G3 LAMA3 HMGCS1 BFAR OTULINL DOCK9

Column: Supplemental_Table_2.xlsx-Sheet1-GSE53845_Up
Caption: Supplemental_Table_2 – Supplemental material for Pan-transcriptome-based candidate therapeutic discovery for idiopathic pulmonary fibrosis  Click here for additional data file
Genes (149): EML4 IGF1 GPNMB SERPINB4 AIM2 TGFBI BFSP2 LGI2 SPSB1 DST RBM38 SH2D2A KLK8 KCNN3 PIEZO2 BID PLVAP SYT12 TNC MYOM1 STEAP4 HLA-DPB1 MMP10 CD70 GPR171 SLAMF1 PHLDA3 RAMP1 TSPAN5 IKZF2 XBP1 STAG3 MYBPC2 SCARA3 GPR183 ABCC3 CXCL6 F2RL2 CD8B LCN2 SIX1 ROR2 GLT8D2 CD2 SCRG1 PTGS1 RARRES1 B3GNT3 MXRA8 COL14A1 THBS2 ZDHHC13 ADAMTS5 CDH2 PFKP DPYSL4 CD1E FAM169A NELL2 ITM2C ENTPD1 ZFHX2 SDS DBN1 NHERF1 BNC1 CXCR3 NFKBIE MTTP PIM2 FGF18 CR2 REEP2 CD27 PAX9 PLN S100A2 MS4A2 GPX7 SH2D1A ATP1B2 STEAP1 STYK1 MYCN CTSE RGS1 EFNB3 ALDH1A3 EFCAB11 CALML4 ITGA7 AK4 PDCD1 AGAP2 ASPN EDN2 RAB3IL1 OSBPL3 PDLIM3 PLA2G7 LTBP1 PTGER1 ANO1 PHLDA1 LY96 STMN3 EPHA3 LYPD1 GABPB1 HAS2 ARL4C ITGA2 FASLG SOX2 CLEC2D BCHE COL18A1 GNL3 ATP8B4 TIMP1 FGF7 SLC39A6 RCAN2 CD6 SOCS1 SMAD3 COL8A2 NTF3 CLDN14 DUSP10 MZB1 SDC1 CALB2 CD1C ACAP1 ITGA9 COL17A1 LIMD2 ANK1 MYH2 KRT17 DUSP2 TSPAN1 ICOS LXN TDP1 SPINK5 PTPRCAP AMPD1

Column: Supplemental_Table_2.xlsx-Sheet1-GSE53845_Dn
Caption: Supplemental_Table_2 – Supplemental material for Pan-transcriptome-based candidate therapeutic discovery for idiopathic pulmonary fibrosis  Click here for additional data file
Genes (148): PRELP NEBL GPX3 ATP1A1 SLC25A5 ZBED2 ANGPTL7 MMP25 C1orf21 TFPI STXBP6 FMO5 SCD LGALSL MSMO1 FHOD1 CDH19 SLC22A3 PPFIBP1 SAP30 PCDH12 FRY HPCAL1 BTNL8 SRPX AHNAK ALCAM CRTAC1 SCEL TMEM204 ECHDC3 OLFML2A CASKIN2 MCCC1 NISCH TCF21 SULT1B1 SLC48A1 TCAP LIMS2 PAQR5 SPRING1 GPM6B SPRYD7 VGLL3 VAMP5 INPP5K RRAS CTNND2 SPTBN1 NEDD4L CYP3A5 MAP3K6 CLN3 FZD8 PLLP SEC14L4 MTARC2 ENTREP2 CPB2 CDH5 NES FAH VIPR1 TEK SERPINA3 ADARB2 SIRT5 FOLR3 CAV2 NQO1 S100A14 ACE2 ADD1 PLA1A MST1 CDKN2D CTH NEDD9 FKBP5 S100A9 RNASE3 CTNNBIP1 VEGFA AFF2 TLR4 LRRC36 F2RL3 AGER CALCOCO2 CAMP FAM107A FZD5 EMCN EDNRB KIAA0408 SLCO2A1 AKR1C1 PPP2R5A BMX ADI1 AZGP1 ID1 CYP4B1 CXADR NOTCH4 TMEM97 PCSK2 CDO1 DOCK9 MME FOXF1 PON2 NTRK3 CD177 SCIN IL33R REPS2 HIF3A ALOX15B ALDH1L1 NDRG4 SLC19A3 CSNK2A1 ADRA1B FMO2 CHPT1 MT1H GGTLC2 ANKS1A CBFA2T3 CSF2 ADAMTS2 TTC39A DENND3 CCL23 GPM6A OPLAH PLIN2 LMTK1 STARD3 SMAD7 EFNB1 PODXL PXMP4 SLCO4C1 AJAP1 CNTN6
